Paper: PMC8510218
Source: Rummagene, which extracts columns of genes from supplementary tables. Genes are given as human symbols even where the study used another organism, and not in the table's order.

Column: molecules-26-05779.nxml--No
Caption: accuracy against the external validation set. The results of these experiments are shown in **Table 5**  Results obtained for the external validation set (n = 207) by consensus prediction using the most significant QSPR models. The best consensus model is marked in boldC1C2C3C4C5C6C7C8C9C10C11
Genes (7): C12orf57, C2, C3, C4A, C5, C6, C7
